Paper: PMC12232811
Gene lists read by software from the paper's tables and supplementary files (Rummagene). Names were converted to human gene symbols, whatever the organism studied; row order is not kept.

Column: 13058_2025_2078_MOESM1_ESM.xlsx-Pre-therapy-ID; 13058_2025_2078_MOESM1_ESM.xlsx-Post-therapy-ID
Genes (36): ACAD8, ACSS3, AKR7A3, ARPP19, C1orf35, COBL, CROT, CTNNBL1, DCTN4, DENR, DNAJB12, ELAPOR1, EPB41L3, F12, FAHD2A, FUCA1, GPS1, HAAO, HDHD5, HLA-C, IFIT2, IMPA2, MBD2, PFN2, PGRMC1, PIP, PLIN2, PLIN4, PMVK, RBP1, RER1, SASH3, SEC61G, SIAE, THEM6, TXLNA
